Paper: PMC4262195
Source: Rummagene, which extracts columns of genes from supplementary tables. Genes are given as human symbols even where the study used another organism, and not in the table's order.

Column: pone.0111840.s003.xls-OCI-Unnamed_2; pone.0111840.s003.xls-DOHH2-Unnamed_2; pone.0111840.s003.xls-WSU-Unnamed_2; pone.0111840.s003.xls-SUDHL10-Unnamed_2; pone.0111840.s003.xls-RL-Unnamed_2; and 1 more
Caption: expression was analyzed using a glucocorticoid signaling PCR array (materials and methods section 5; **S2 File**)  Ct values from the RT2 glucocorticoid signaling PCR array analysis for 6 GCB DLBCL cell lines. (XLS)  Click here for additional data file
Genes (89): ACTB, ADARB1, AFF1, AK2, AMPD3, ANGPTL4, ANXA4, AQP1, ARID5B, ASPH, ATF4, B2M, BCL6, BMPER, CALCR, CCN2, CEBPA, CEBPB, COL4A2, CREB1, CREB3, CREB3L4, CYB561, DDIT4, DIRAS2, DUSP1, EDN1, EHD3, ERRFI1, FKBP5, FOSL2, GAPDH, GDPD1, GHRHR, GLUL, GOT1, H6PD, HAS2, HNRNPLL, HPRT1, IL10, IL1RN, IL6, IL6R, KLF13, KLF9, LOX, MERTK, MT1E, MT2A, NFKBIA, NR3C1, PDCD7, PDGFRB, PDP1, PER1, PER2, PIK3R1, PLD1, PLEKHF1, POU2F1, POU2F2, RASA3, RGS2, RHOB, RHOJ, RPLP0, SESN1, SGK1, SLC10A6, SLC19A2, SLC22A5, SNTA1, SPHK1, SPSB1, STAT5A, STAT5B, TBL1XR1, TNF, TNFAIP3, TSC22D3, USP2, USP54, VDR, VLDLR, XDH, ZFP36, ZHX3, ZNF281
